Paper: PMC11666824
Gene lists read by software from the paper's tables and supplementary files (Rummagene). Names were converted to human gene symbols, whatever the organism studied; row order is not kept.

Column: FSN3-12-10255-s003.xlsx-hungene-Unnamed_1
Genes (6): MMP2, IL10, IL6, TNF, MMP9, IL1B
